Gene lists read by software from the paper's tables and supplementary files (Rummagene). Names were converted to human gene symbols, whatever the organism studied; row order is not kept.

Genes (25): TULP3, LRTM2, TSPAN9, B4GALNT3, RHNO1, RAD52, SLC6A13, ERC1, NRIP2, WNK1, CACNA1C, CACNA2D4, NINJ2, FKBP4, CCDC77, DCP1B, TEAD4, FOXM1, SLC6A12, WNT5B, KDM5A, IQSEC3, FBXL14, ADIPOR2, ITFG2
Column: pone.0117639.s001.docx-3-Unnamed_0; pone.0117639.s001.docx-4-Unnamed_0
Caption: their sequence data using Picard, GATK, MuTect and Somatic Indel detector (Methods A in **S1 File**)  Methods A. Figure A, Amplification peaks identified across the genome by GISTIC2 in HNSC, LUSC and LUAD. The Gistic-scores are shown on the top and the q-values on the bottom. The significance line is drawn at q-value = 0.25 and the significantly amplified locus are annotated on the right side of each plot. The 12p13.33 amplified region is framed and indicated with an arrow. Table A, Population stratification sensitivity analysis. Model 1 is the original association analysis logistic regression, adjusted for sex and study specific country of origin. Model 2 further adjusts for population stratification including the 12 significant eigen vectors (as defined by Tracy-Widom statistics) as covariates in the logistic regression. Table B, eQTL analyses using adjusted and non-adjusted linear models to measure the impact of the rs10849605 genotype on RAD52 tumor expression levels. The model measures the effect of the protective allele T for rs10849605. Number of individuals taken into account in the model, beta estimates and p-value are given for the three different cancer types and using the following linear models: 1) Non-adjusted, how the genotype influences the gene expression. 2) For HNSC cancer, the subtype (oral cavity, larynx/hypopharynx or oropharynx) is used as the covariate. 3) RAD52 somatic copy number is used as the covariate. 4) Since we are interested here in the influence of somatic determinants on an increase of expression and because methylation is inversely correlated with expression (hypermethylated sites tend to decrease expression when hypomethylated sites induce increase in expression), we selected 8 of the 24 CpG sites for being hypomethylated (as defined by a negative M-value across all individuals in all our 3 different cancer sites). Out of these 8, only cg15612927 was significantly associated with expression of RAD52 in all 3 cancers (p-value < 0.05). Therefore tumor methylation levels of cg15612927 was used as the covariate. 5) The initial model is adjusted for all three somatic alterations (subtype for HNSC, somatic copy number and methylation levels). Table C, eQTL sensitivity analysis. The linear model measures the effect of rs10849605 genotype on RAD52 tumor expression levels. The first line presents the results on all TCGA cases we accessed. The second line restricts the analysis on TCGA cases predicted to be of European origin. The last line show the results of the same linear model but adjusted for the statistically significant eigen vectors, as defined by Tracy-Widom (5 for HNSC and LUSC, 8 for LUAD). Table D, 12p13.33 copy number versus expression and eQTL analysis in HNSC and LUSC. Association analysis between copy number and expression levels for each given gene in the 12p13.33 region (left side of the table, ‘NA’ if no CNV or expression data available). For the significant associations only, we performed an eQTL a [...]

Paper: PMC4368781
